Paper: PMC6921215
Source: Rummagene, which extracts columns of genes from supplementary tables. Genes are given as human symbols even where the study used another organism, and not in the table's order.

Column: main.nxml--Symbol; mmc3.xlsx-suppTable2-target
Caption: pre-mRNAs harboring five- or more unique repeated regions, eight RNA targets were randomly chosen (**Table 1**)  Pre-mRNA Targets Harboring Repeated Regions Used for EvaluationCSNK1DERC1FNDC3BGSK3BPIAS4RB1TOM1UBE3C
Genes (8): UBE3C, RB1, TOM1, FNDC3B, ERC1, GSK3B, CSNK1D, PIAS4
